Source: Rummagene, which extracts columns of genes from supplementary tables. Genes are given as human symbols even where the study used another organism, and not in the table's order.

Genes (306): ACIN1, ACSL1, ACTA1, ACTG1, ACTN1, ACTN3, ACTN4, ACTR3, AFDN, AGO2, AHNAK, ALDOA, AP2M1, AQR, ARHGAP11A, ARHGEF6, ARHGEF7, ARPC1A, ARPC5, ATP2A1, ATP5F1A, ATXN2, BCAS2, BCLAF1, C1QB, C3, CAD, CAMK2B, CAMSAP3, CCNA2, CDK5RAP3, CELF2, CEP162, CEP170, CHUK, CIRBP, CKM, CLINT1, CLP1, CLTB, CLTC, CLU, CMAS, CMSS1, CNOT1, CNOT12, CNOT9, CORO2A, CORO2B, CP, CPSF1, CPSF4, CREBBP, CSDE1, CSNK1D, CTTN, DBN1, DCAF7, DDX1, DDX17, DDX23, DDX3Y, DDX41, DDX47, DDX6, DHX9, DIDO1, DKC1, DNAJC9, DNMT1, DOT1L, EDC4, EFHD2, EHMT1, EHMT2, EIF3D, EIF4G1, ELAVL2, ELAVL4, ELP1, ELP2, ELP3, ENO3, EP300, ERI1, ETV6, EXOSC2, EXOSC5, EXOSC8, FAM120A, FHIP1B, FHOD3, FIP1L1, FLII, FLNB, FXR2, FYN, G3BP2, GAK, GAPDH, GAPVD1, GEMIN5, GIT1, GIT2, GKAP1, GNAQ, GPR158, GRAMD1A, GRAMD2B, GRSF1, GTSE1, H1-10, H2AJ, HIRA, HNRNPC, HNRNPH3, HNRNPL, HNRNPM, HNRNPR, HNRNPUL2, HSPA5, IKBKB, IKBKG, ILF2, ILF3, INA, INPPL1, ITGB6, KEAP1, KHDRBS1, KIDINS220, KIF23, KIF2A, KIFC1, KLHL22, KLHL7, KPNA1, KPNA4, KPNA7, LAD1, LANCL2, LARP1, LARP4B, LARS1, LDHA, LIMA1, LIMCH1, LMO7, LRRFIP2, LYAR, LZTS2, MATR3, MISP3, MLLT10, MLLT6, MPRIP, MRPL11, MRPL16, MRPL21, MRPS22, MTA2, MUC13, MYEF2, MYH10, MYH14, MYH4, MYH6, MYH7, MYH9, MYL1, MYL11, MYL12B, MYL6, MYLK, MYO18A, MYO1B, MYO1C, MYO1D, MZT2B, NAB1, NAP1L1, NCBP1, NCK2, NDUFA8, NHP2, NOL6, NOP16, NSUN4, NUFIP2, NUP153, NUP50, OTUD4, PABPC1, PABPC4, PABPN1, PAIP1, PAK1, PAK3, PAM16, PCBP3, PCF11, PDS5B, PEDS1, PLRG1, PLS3, POLR2A, PPIE, PPP1R12A, PPP1R12B, PPP1R9A, PPP1R9B, PRMT5, PRPF19, PRPF8, PRPH, PRPS1, PRRC2A, PRRC2B, PTBP3, PTGFRN, PTMA, PTOV1, PVALB, PXN, PYGM, RAB11A, RAB8A, RAI14, RALY, RBFOX2, RBM15, RBM47, RBMX, RECQL, RHOA, RIOX1, RPL12, RPL14, RPL19, RPL21, RPL26, RPL27A, RPL31, RPL36, RPS27L, RRP7A, SAFB, SCRIB, SEC16A, SEC61A1, SF3B1, SGPL1, SHMT1, SHPRH, SIPA1L3, SMARCA4, SMARCB1, SMC1A, SMU1, SND1, SNRNP200, SORBS1, SPECC1L, SPOUT1, SRP68, SRPK1, SRSF1, SRSF5, STAU1, STAU2, STK38L, SURF4, SVIL, SYCP2, SYNPO2, TAF9, TARDBP, TBC1D5, TBXT, TFRC, THBS3, THOC2, THOC5, THOC6, TMOD2, TMOD3, TNNC2, TNNT3, TPM2, TPM4, TRA2A, TRIM25, TRIM27, TSLIG3A, UBTD1, UFL1, UPF1, USP10, VIL1, VPS13A, WDR77, WIZ, YLPM1, YTHDC1, YTHDF1, ZFR
Column: v1.xml-Table_1-Gene_Name

Genes (24): ACTR3, ARHGEF6, ARPC5, CTTN, DDX3Y, FLII, GNAQ, KPNA1, KPNA7, LAD1, LRRFIP2, NUFIP2, PABPC4, PLS3, PPP1R12A, PRPH, PXN, RALY, RHOA, RPL27A, SCRIB, SRSF5, SVIL, TRIM27
Column: v1.xml-Table_2-Gene_Name

Paper: PMC6686664
